Gene lists read by software from the paper's tables and supplementary files (Rummagene). Names were converted to human gene symbols, whatever the organism studied; row order is not kept.

Genes (10): SAA4, APOC3, APOC2, HPN, ATP5F1D, ENDOG, HP, MRPL54, APOC1, AGXT
Column: mmc1.docx-0-Genes
Caption: Multimedia component 1

Genes (7): APOC3, ATP5F1D, AGXT, MRPL54, APOC2, HPN, SAA4
Column: mmc1.docx-1-gene
Caption: Multimedia component 1

Paper: PMC10695992
